Gene lists read by software from the paper's tables and supplementary files (Rummagene). Names were converted to human gene symbols, whatever the organism studied; row order is not kept.

Genes (23): TIGIT CCR5 CCR4 CTLA4 CCR3 HAVCR2 CXCR3 KLRK1 LAG3 PTPRC IL7R CCR6 CD19 CD4 CD2 CD8A CD28 TNFRSF4 CCR10 CCR7 CD27 NCAM1 TNFRSF9
Column: 41467_2025_58512_MOESM3_ESM.xlsx-Supplementary_Data_1-Antigen

Genes (20): IL4 CCL2 CCL5 IL5 IL9 IL6 IL2 IFNG IL3 CXCL10 IL6R TNF CCL4 IL22 IL13 IL15 CCL3 IL18 IL10 CXCL9
Column: 41467_2025_58512_MOESM7_ESM.xlsx-Supp_Fig_5-Supp_Fig_5; 41467_2025_58512_MOESM7_ESM.xlsx-Supp_Fig_6-Supp_Fig_6; 41467_2025_58512_MOESM7_ESM.xlsx-Supp_Fig_7-Supp_Fig_7; 41467_2025_58512_MOESM7_ESM.xlsx-Supp_Fig_8-Supp_Fig_8; 41467_2025_58512_MOESM7_ESM.xlsx-Supp_Fig_9-Supp_Fig_9

Genes (27): TBX21 CD2 CD4 CCR3 CCR5 CTLA4 TIGIT CCR10 CCR7 GATA3 NCAM1 HAVCR2 GZMB CD27 CD8A CD28 CD19 TNFRSF9 CXCR3 CCR4 IL7R CD274 CCR6 TNFRSF4 FOXP3 KLRK1 LAG3
Column: 41467_2025_58512_MOESM7_ESM.xlsx-Supp_Fig_19-Unnamed_1

Paper: PMC12012091
